Gene lists read by software from the paper's tables and supplementary files (Rummagene). Names were converted to human gene symbols, whatever the organism studied; row order is not kept.

Genes (6): ABRAXAS1 CHEK2 ETV1 GADD45A LIG3 UNG
Column: MOL2-12-561.nxml--BPH1
Caption: with a panel of available cell lines cultured under NGC. Immortalized benign cell lines BPH**1**  Mutational profile (A) and expression levels (B) of selected genes involved in HR and BRCAness genes in PCa cell lines. The mutations and CNV & Expression COSMIC Cell lines project's databases were screened for known mutations and for expression levels (Z‐scores >2 or <−2 are shown), respectively, using a list of HR and BRCAness genes on the indicated cell line. BRCA2 mutations (indicated with an asterisk) in LNCaP and 22Rv1 have a high probability for pathogenicity. For details, see Tables S2 and S3BRCA1BRCA2BRIP1CDK7DDB1FANCBFANCIFLI1IPMKLIG4MAPK12MMS22LPAPD7POLQRAD50RBBP8REV3LSLX4SMARCA2SSRP1STK36TP53BP1UBE2NUSP1XRCC2FANCGG2E3MUS81XRCC3

Genes (37): ABL1 AR ATM ATR BARD1 BRIP1 CHD1 CHEK2 DDB1 DNASE1L2 DNMT3A ERCC1 ESCO1 ETV1 FANCA FANCE G2E3 GTF2H3 MMS22L PLK3 POLB POLH PRMT6 PTEN RAD51B RAD54L RECQL4 SMARCA5 SPO11 SSRP1 TENT4A TMPRSS2 TOP2B TP53BP1 UBA1 XRCC2 XRCC3
Column: MOL2-12-561.nxml--LNCaP

Genes (14): AR ATR ERG KAT5 LIG3 MUS81 PALB2 POLK RAD23B SMG1 SSRP1 TMPRSS2 UBE2A USP10
Column: MOL2-12-561.nxml--VCaP

Genes (29): AR ATAD5 ATM BARD1 CDK7 CHD1 DNMT3A EME1 FANCM FLI1 HELLS INO80D KAT5 LIG4 MCM3 MSH3 NBN PALB2 RAD54L RNF168 SHPRH SLX4 SMG1 STK36 TP53BP1 USP1 USP7 WRN XRCC2
Column: MOL2-12-561.nxml--22Rv1

Genes (10): BRCA1 CDK5 GTF2H3 PNKP PTEN RAD50 RECQL4 SMARCAL1 SMG1 SPO11
Column: MOL2-12-561.nxml--PC3

Genes (29): BRCA1 BRCA2 BRIP1 CDK7 DDB1 FANCB FANCG FANCI FLI1 G2E3 IPMK LIG4 MAPK12 MMS22L MUS81 POLQ RAD50 RBBP8 REV3L SLX4 SMARCA2 SSRP1 STK36 TENT4A TP53BP1 UBE2N USP1 XRCC2 XRCC3
Column: MOL2-12-561.nxml--Du145

Paper: PMC5891051
